Source: Rummagene, which extracts columns of genes from supplementary tables. Genes are given as human symbols even where the study used another organism, and not in the table's order.

Genes (247): PTPN2, OLR1, ABCB1, NFKB1, KLRK1, KIR3DL1, PDGFRL, TLR4, HSPB1, KCNH6, IL17A, HMGB1, C6orf15, C5, ANXA11, GIMAP4, TRIM39, CYP1A1, EBI3, MTCH1, TRAF3IP2, CCR3, PDCD1LG2, ROCK2, TREM1, EYS, HLA-DQA2, CXCL16, VDR, FOXO1, IL15, UBAC2, CCDC180, IL10, UTS2, FOXP3, SUMO4, VEGFA, IL12B, MTHFR, SAA1, HCK, IL12A, GLA, CXCL10, IL37, ADO, HLA-DRB5, BACH1, ARR3, PADI4, ARHGEF10, PDCD1, PLA2G1B, CCL3, NRG1, SRC, NOD1, CTLA4, IL38, GATA3, IL12RB2, UBLCP1, IL23R, TNFRSF8, IL23A, TLR7, TPMT, MMP2, FCRL3, HSPA1A, CD69, REL, HLA-DRA, RORC, CSF3, TIRAP, SUSD1, KLRD1, PON1, HSPA14, HAVCR2, CCN2, MMP9, RAB23, ICOS, PTPN22, IL33R, IL6R, PCLAF, PTPN1, HLA-DRB3, SLC22A3, IRF5, HLA-DRB1, ACE, CEP43, LYN, MS4A1, CCR1, IL2RA, IL9, CXCL12, FCGR2A, CXCL11, FCGR3B, TLR2, S100A8, GEM, CCR5, TNFRSF1A, AP1S3, INAVA, DEFB1, DBF4, TRPV3, CD44, TNFAIP3, CCL2, FASN, TNFSF13B, ERAP1, GAS6, VKORC1, TFCP2L1, CXCL1, CP, CD52, TGFB1, KIR3DS1, IL15RA, CPVL, IL26, IL13, TECPR2, CSF2, P2RX7, IL17F, CCHCR1, ANXA2, CPLX1, IL20, OTULIN, JAK1, IKBKG, STAT1, TRAF5, ATG5, BAX, IAPP, HBB, CD40LG, TNFSF13, WDR1, ITGAX, CCL4, C1orf141, IL4, S100A9, CX3CL1, CCL17, CIITA, IFI16, COL5A1, PROS1, RNASE3, NOS3, CPLX2, IL1A, IL1B, CFB, EGR2, TNFRSF17, GIMAP1, CD14, MIF, ROCK1, PROZ, TIMP2, KIF21B, LTA, YES1, ITGB2, HLA-B, STAT4, NOTCH1, GPR25, UBASH3B, HFE, SOAT1, IL18RAP, IL32, FYN, CCL20, TAB2, CEBPB, TNF, ERAP2, IL18R1, IL22, GDF15, MICB, PANX1, GPR35, IFNG, NCF1, HLA-DQA1, TNFSF4, CXCR3, PSORS1C1, CLEC4E, KLRC1, IRAK1, CCR10, TLR8, IRF8, CXCL8, RNF39, CYP2C19, ETS1, TBX21, DHCR7, CD83, IL2, AHR, ICAM1, IL18, ZNF154, HLA-DQB1, AIM2, IL4R, IL33, RPP21, MICA, IL27, MEFV, IL36RN, SCUBE1, DEFA1, IL19, ZNF365, CD68, LNPEP, TRIM21, GIMAP2, NOD2, CFH
Column: Table_2.xlsx-Annotation-MyList; Table_1.xlsx-Annotation-Gene_Symbol
Caption: Click here for additional data file

Paper: PMC9261460
